Paper: PMC6763474
Gene lists read by software from the paper's tables and supplementary files (Rummagene). Names were converted to human gene symbols, whatever the organism studied; row order is not kept.

Column: 41598_2019_50048_MOESM2_ESM.xlsx-Table_S3-Unnamed_3
Caption: metabolic activity to 10.6% at 12 h and to 16% at 60 h (Table **S1**)  Table S1, Table S2, Table S3, Table S4, Table S5, Table S6
Genes (2252): AAAS, AARS1, AASDHPPT, AASS, ABCB7, ABCD3, ABCE1, ABCF1, ABCF2, ABCF3, ABHD10, ABHD11, ABHD12, ABI1, ABRACL, ACAA1, ACAA2, ACAD8, ACAD9, ACADS, ACADSB, ACADVL, ACAT1, ACAT2, ACBD3, ACO2, ACOT13, ACOT7, ACOT9, ACOX1, ACOX3, ACP1, ACP2, ACSF2, ACSL1, ACSL3, ACSL5, ACSS3, ACTG1, ACTN1, ACTN4, ACTR1A, ACTR1B, ACTR2, ACTR3, ACYP1, ADAM10, ADAM8, ADAM9, ADAR, ADGRF5, ADH5, ADI1, ADISSP, ADK, ADNP, ADPGK, ADPRS, ADSL, ADSS2, AFDN, AFG3L2, AGL, AGPAT1, AGPS, AGR2, AGRN, AGTRAP, AHCY, AHNAK, AHNAK2, AHSA1, AIFM1, AIFM2, AIMP1, AIP, AK1, AK2, AK3, AK4, AKR1B1, AKR1C3, AKR1D1, AKT1, ALAD, ALCAM, ALDH16A1, ALDH18A1, ALDH1B1, ALDH2, ALDH4A1, ALDH6A1, ALDH7A1, ALDH9A1, ALDOC, ALG2, ALG5, ALG6, ALG9, ALYREF, ANAPC7, ANLN, ANP32A, ANP32B, ANP32E, ANTXR2, ANXA1, ANXA11, ANXA3, ANXA6, ANXA7, AP1B1, AP1G1, AP1G2, AP1M1, AP2A1, AP2A2, AP2M1, AP2S1, AP3B1, AP3D1, AP3S1, AP5Z1, APBB2, APEH, APEX1, API5, APLP2, APMAP, APOB, APOC3, APOO, APP, APRT, AQR, ARAP1, ARF4, ARF5, ARF6, ARFGAP1, ARFIP1, ARHGAP1, ARHGAP18, ARHGAP5, ARHGDIB, ARHGEF1, ARHGEF2, ARL1, ARL3, ARL6IP5, ARL8B, ARMC10, ARMC6, ARMCX3, ARPC1B, ARPC2, ARPC3, ARPC5, ARPC5L, ARRB1, ASAH1, ASAP1, ASH2L, ASNS, ASPH, ASPSCR1, ATAD1, ATAD3A, ATG3, ATL2, ATL3, ATOX1, ATP13A1, ATP1A1, ATP1B1, ATP1B3, ATP2A2, ATP2B1, ATP2C1, ATP5F1C, ATP5F1D, ATP5ME, ATP5MF-PTCD1, ATP5MG, ATP5MK, ATP5PD, ATP5PF, ATP5PO, ATP6AP2, ATP6V0A2, ATP6V0D1, ATP6V1A, ATP6V1B2, ATP6V1C1, ATP6V1E1, ATP6V1F, ATP6V1G1, ATP6V1H, ATP7A, ATPAF2, ATXN10, ATXN2, ATXN2L, AXL, B2M, B4GALT1, BAD, BAG2, BAG3, BANF1, BASP1, BAX, BCAP31, BCAS2, BCAT2, BCCIP, BCKDHB, BCLAF1, BDH1, BID, BIN1, BKGD, BLMH, BLVRA, BOLA2, BOP1, BPHL, BRCC3, BROX, BST2, BTF3, BTF3L4, BUB3, BUD31, BYSL, BZW2, C11orf68, C19orf33, C1GALT1, C1GALT1C1, C1QBP, C5orf15, CAB39, CACYBP, CAD, CALB2, CALCOCO2, CALD1, CALU, CAMK2D, CAND1, CANX, CAP1, CAPN1, CAPN2, CAPNS1, CAPRIN1, CAPZA1, CAPZA2, CAPZB, CARD19, CARHSP1, CARM1, CARS1, CARS2, CASK, CASP7, CAST, CAT, CAV1, CAV2, CAVIN1, CAVIN2, CAVIN3, CBR1, CBX1, CBX3, CCAR1, CCAR2, CCDC22, CCDC47, CCDC50, CCN1, CCN2, CCT3, CCT4, CCT6A, CCT7, CCT8, CD151, CD2AP, CD320, CD44, CD46, CD47, CD55, CD59, CD63, CD68, CD81, CD99L2, CDA, CDC37, CDC42BPB, CDC50A, CDC5L, CDCP1, CDIPT, CDK2, CDK4, CDS2, CDV3, CELF1, CEMIP, CEP170, CERS2, CFL2, CGAS, CHCHD3, CHCHD4, CHD4, CHERP, CHID1, CHMP1A, CHMP3, CHMP4B, CHMP5, CHORDC1, CHTOP, CIAO1, CIAO2B, CIAPIN1, CIRBP, CISD2, CKAP4, CKAP5, CKS1B, CLCN7, CLGN, CLIC1, CLIC4, CLIC6, CLINT1, CLN3, CLNS1A, CLPB, CLPP, CLPTM1, CLPTM1L, CLTA, CLTB, CLTC, CMAS, CMBL, CMC1, CMTR1, CNBP, CNDP2, CNN2, CNN3, CNOT1, CNOT12, CNP, CNPY2, CNPY4, COASY, COL6A1, COL8A1, COLGALT1, COMMD9, COMT, COPA, COPB1, COPB2, COPE, COPG2, COPS2, COPS3, COPS4, COPS5, COPS6, COPS7A, COPZ1, CORO1C, COTL1, COX17, COX4I1, COX5A, COX5B, COX6B1, COX6C, COXFA4, CPD, CPNE1, CPNE3, CPOX, CPPED1, CPSF1, CPSF2, CPSF3, CPSF6, CPSF7, CPT1A, CPT2, CRAT, CREG1, CRELD2, CRIM1, CRK, CRKL, CRTAP, CRYZ, CS, CSE1L, CSF1, CSK, CSNK2A2, CSRP1, CST1, CST3, CST4, CSTB, CSTF1, CSTF2, CSTF3, CTBP1, CTBP2, CTCF, CTH, CTNNA1, CTNNB1, CTNNBL1, CTPS1, CTSB, CTSS, CTSZ, CUL1, CUL2, CUL4A, CUL4B, CUL5, CUTA, CYB5A, CYB5R1, CYB5R3, CYC1, CYCS, CYP1B1, CYP51A1, CZIB, DAD1, DAG1, DAP3, DARS1, DARS2, DAZAP1, DBI, DBN1, DBNL, DBT, DCBLD2, DCD, DCPS, DCTD, DCTN3, DCTN4, DCXR, DDAH1, DDB1, DDOST, DDRGK1, DDX1, DDX17, DDX18, DDX21, DDX24, DDX27, DDX42, DDX46, DDX56, DDX6, DEGS1, DEK, DENR, DERA, DERL1, DERL2, DFFA, DHCR7, DHPS, DHRS7B, DHX15, DHX30, DHX9, DIABLO, DIAPH1, DKC1, DLAT, DLD, DLG1, DLST, DNAJA2, DNAJA3, DNAJB1, DNAJB11, DNAJB6, DNAJC10, DNAJC11, DNAJC13, DNAJC3, DNAJC7, DNAJC8, DNASE2, DNM1L, DNM2, DNMT1, DNPEP, DNPH1, DNTTIP2, DOCK7, DPM1, DPM3, DPP7, DPP9, DPYSL2, DRAP1, DRG1, DSC1, DSG2, DST, DTD1, DTYMK, DUSP23, DUSP3, DUT, DYNC1H1, DYNC1I2, DYNC1LI2, DYNLL2, DYNLT1, DYNLT3, DYSF, EBNA1BP2, EBP, ECE1, ECH1, ECHDC1, ECHS1, EDC4, EDF1, EDIL3, EEA1, EEF1A2, EEF1D, EEF1G, EEF2, EFHD2, EGFR, EGLN1, EHD1, EHD2, EHD4, EIF2A, EIF2AK2, EIF2B2, EIF2B3, EIF2B5, EIF2S1, EIF2S2, EIF3D, EIF3E, EIF3F, EIF3G, EIF3I, EIF3K, EIF3L, EIF3M, EIF4A1, EIF4A2, EIF4B, EIF4E, EIF5, EIF5B, EIF6, EIPR1, ELAC2, ELAVL1, ELOB, ELOC, ELOVL1, ELOVL5, EMC1, EMC2, EMC3, EMD, EMG1, EML2, ENDOD1, ENO1, ENO2, ENOPH1, ENPP1, ENPP4, ENSA, ENY2, EPB41L2, EPHA2, EPHX1, EPRS1, EPS15L1, EPS8L2, ERAL1, ERAP1, ERBIN, ERCC2, ERGIC1, ERGIC3, ERH, ERLIN2, ERO1A, ERP44, ESAM, ESD, ESYT2, ETF1, ETFA, ETFB, ETFDH, ETHE1, EWSR1, EXOC2, EXOC4, EXOC5, EXOC8, EXOSC2, EXOSC4, EXOSC5, EXOSC6, EXOSC7, EXOSC9, EZH2, F3, FABP5, FADD, FADS1, FADS2, FAF2, FAH, FAHD1, FAM114A2, FAM120A, FAM162A, FAM3C, FAM50A, FAM91A1, FAR1, FARSB, FASN, FASTKD4, FAT1, FBL, FBP1, FDPS, FDX2, FEN1, FH, FHIT, FIS1, FKBP1A, FKBP2, FKBP3, FKBP4, FKBP5, FKBP7, FKBP8, FKBP9, FLAD1, FLII, FLNC, FLOT1, FMNL1, FNDC3B, FOXRED1, FSCN1, FTH1, FTSJ3, FUBP1, FUCA1, FUS, FUT8, FXN, FXR1, FXR2, FYCO1, G3BP2, G6PD, GAA, GADD45GIP1, GALE, GALNT2, GALNT3, GALNT7, GAPVD1, GART, GATAD2A, GATC, GATD3, GBA1, GBE1, GBF1, GBP2, GCDH, GCLM, GCSH, GDI1, GDI2, GET3, GFM1, GFPT1, GFUS, GGH, GIPC1, GLB1, GLG1, GLMP, GLOD4, GLRX, GLRX3, GLRX5, GLS, GMDS, GMFB, GMPPA, GMPPB, GMPS, GNA11, GNA13, GNAI3, GNB1, GNB2, GNB4, GNE, GNG12, GNG5, GNL3, GNPDA1, GNPNAT1, GOLGA2, GOLGA5, GOLGB1, GOLT1B, GORASP2, GOT2, GPAA1, GPD2, GPRC5A, GPS1, GPX1, GPX8, GRB2, GRHPR, GRN, GRPEL1, GRSF1, GSDME, GSN, GSPT1, GSTM3, GSTP1, GTF2F1, GTF2F2, GTF2I, GTPBP10, GTPBP4, GUSB, H1-0, H1-10, H1-2, H3-7, H3C1, H6PD, HACD3, HACL2, HADH, HADHA, HADHB, HAGH, HARS2, HAT1, HCFC1, HDAC1, HDAC2, HDDC3, HDGF, HDGFL2, HDHD3, HDHD5, HDLBP, HEATR1, HEBP1, HEBP2, HERC4, HEXA, HEXB, HEXIM1, HGS, HIBADH, HIBCH, HINT1, HINT2, HK1, HLA-A, HLA-B, HLA-C, HLA-DMB, HLA-DPA1, HM13, HMBS, HMG20A, HMGA1, HMGA2, HMGB1, HMGB2, HMGB3, HMGCL, HMGCS1, HMOX2, HNRNPA0, HNRNPA3, HNRNPAB, HNRNPC, HNRNPH1, HNRNPH2, HNRNPL, HP1BP3, HPRT1, HS1BP3, HSD17B10, HSD17B11, HSD17B12, HSD17B4, HSDL1, HSDL2, HSP90AB1, HSPA4L, HSPBP1, HSPD1, HSPE1-MOB4, HSPH1, HTATIP2, HTATSF1, HTRA2, HUWE1, HYI, HYOU1, IAH1, IARS2, ICAM1, IDE, IDH2, IDH3A, IDH3B, IDI1, IER3IP1, IFI16, IFI35, IFIT1, IFIT3, IFIT5, IFITM3, IFNGR1, IFT25, IGBP1, IGF2BP2, IGF2BP3, IGF2R, IGFBP4, IGFBP7, IKBKG, IL6ST, ILF2, ILF3, IMMT, IMPA1, IMPDH2, INF2, INTS3, IPO4, IPO7, IPO9, IQGAP2, IQGAP3, IRGQ, ISG15, ISOC2, IST1, ISY1, ITCH, ITGA2, ITGA3, ITGA5, ITGA6, ITGAV, ITGB1, ITGB4, ITM2B, ITM2C, ITPA, ITPR3, ITPRID2, IVD, JAK1, JPT1, JUP, KARS1, KCTD12, KDELR1, KDELR2, KDM1A, KGD4, KHDRBS1, KHSRP, KIAA1217, KIF11, KIF23, KIFBP, KIFC1, KIRREL1, KLC2, KPNA2, KPNA3, KPNA4, KPNA6, KPNB1, KRAS, KRT1, KRT18, KRT19, KRT9, KTN1, L1CAM, LACTB, LACTB2, LAMA5, LAMB1, LAMB3, LAMC1, LAMP1, LAMP2, LAMTOR1, LAMTOR2, LAMTOR3, LAMTOR5, LARP1, LARP4, LARP4B, LARS1, LARS2, LASP1, LBR, LDHB, LDLR, LEMD2, LETM1, LGALS1, LGALS3BP, LGALS8, LGMN, LIMA1, LIMS1, LIPA, LMAN1, LMAN2, LMAN2L, LMF2, LMNA, LMNB1, LMNB2, LMO7, LNPEP, LONP1, LOXL2, LPP, LRBA, LRP10, LRPAP1, LRPPRC, LRRC47, LRRC59, LRRC8A, LRRFIP1, LSM2, LSM3, LSM4, LSM5, LSM8, LSS, LTA4H, LTBR, LUC7L2, LYAR, LYPLA1, LYPLA2, LYRM4, LZIC, LZTFL1, M6PR, MACF1, MACROD1, MACROH2A1, MAFF, MAGED2, MAGI1, MAGT1, MAN2A1, MAN2B1, MANF, MAP2K1, MAP4, MAPK1, MAPK14, MAPRE1, MARCKS, MARCKSL1, MAT2A, MAT2B, MAVS, MBNL1, MBOAT7, MBP, MCAM, MCAT, MCCC2, MCFD2, MCM2, MCM4, MCM5, MCM6, MCM7, MCMBP, MCTS1, MCU, MDH2, ME1, ME2, MECP2, MELTF, MESD, METAP2, MFAP1, MFGE8, MGAT1, MGAT2, MGME1, MGST1, MGST3, MIA3, MICAL2, MIF, MIMS1, MINPP1, MIX23, MKI67, MLEC, MMAB, MMGT1, MMP14, MMS19, MMUT, MOSPD2, MPHOSPH10, MPI, MPRIP, MPST, MPZL1, MRE11, MRPL1, MRPL11, MRPL13, MRPL14, MRPL15, MRPL16, MRPL17, MRPL19, MRPL20, MRPL21, MRPL23, MRPL24, MRPL27, MRPL28, MRPL3, MRPL32, MRPL37, MRPL38, MRPL39, MRPL4, MRPL40, MRPL41, MRPL43, MRPL44, MRPL45, MRPL46, MRPL47, MRPL48, MRPL49, MRPL50, MRPL52, MRPL53, MRPL55, MRPL9, MRPS10, MRPS11, MRPS14, MRPS16, MRPS18A, MRPS18B, MRPS2, MRPS22, MRPS23, MRPS24, MRPS25, MRPS26, MRPS27, MRPS30, MRPS31, MRPS34, MRPS35, MRPS5, MRPS7, MRPS9, MSH2, MSMO1, MTA2, MTCH2, MTDH, MTHFD1, MTHFD1L, MTIF2, MTPAP, MTREX, MTX1, MTX2, MVP, MXRA7, MYBBP1A, MYCBP, MYDGF, MYH10, MYH14, MYH9, MYL6, MYL9, MYO1B, MYO1C, MYO6, MYOF, NAA10, NAA50, NAE1, NAGK, NAP1L1, NAP1L4, NAPA, NAPG, NARS1, NASP, NAT10, NAXE, NBR1, NCAM2, NCAPD2, NCAPG, NCAPH, NCBP1, NCEH1, NCKAP1, NCLN, NCOA4, NCOA5, NCSTN, NDFIP1, NDRG3, NDUFA10, NDUFA11, NDUFA12, NDUFA13, NDUFA2, NDUFA5, NDUFA6, NDUFA8, NDUFA9, NDUFAB1, NDUFAF2, NDUFAF4, NDUFB1, NDUFB10, NDUFB3, NDUFB4, NDUFB5, NDUFB6, NDUFB9, NDUFC2, NDUFS1, NDUFS2, NDUFS4, NDUFS5, NDUFS6, NDUFS7, NDUFS8, NDUFV1, NDUFV2, NECAP2, NEDD4L, NEDD8, NEK9, NENF, NES, NEU1, NFKB1, NFKB2, NFS1, NFU1, NHERF1, NHERF2, NHLRC2, NHP2, NIP7, NIPSNAP1, NIPSNAP2, NIPSNAP3A, NLN, NME1, NME7, NMI, NMT1, NNMT, NNT, NOC2L, NOL11, NOL3, NOL6, NOLC1, NOM1, NONO, NOP10, NOP2, NOP56, NOP58, NOS3, NOTCH2, NPC1, NPC2, NPEPPS, NPLOC4, NPM1, NPM3, NQO2, NR2C2AP, NRBP1, NRDC, NSDHL, NSF, NSFL1C, NSUN2, NT5C2, NT5DC3, NT5E, NUBP1, NUCB1, NUCLEOLIN, NUDCD1, NUDCD2, NUDT19, NUDT5, NUDT9, NUFIP2, NUP107, NUP133, NUP153, NUP155, NUP160, NUP188, NUP205, NUP35, NUP37, NUP43, NUP54, NUP58, NUP85, NUP88, NUP93, NUP98, NUTF2, NXF1, NXN, OAT, OCIAD1, OCIAD2, OCRL, OGDH, OGFR, OPA1, OPTN, OS9, OSBP, OSBPL3, OSGEP, OSMR, OSTF1, OSTM1, OTUD4, OVCA2, OXA1L, OXSM, OXSR1, P3H1, P4HA1, P4HB, PA2G4, PABPC4, PABPN1, PACSIN2, PACSIN3, PAFAH1B1, PAFAH1B3, PAICS, PAIP1, PAK2, PALLD, PAPSS1, PAPSS2, PARP1, PARP4, PARVA, PAWR, PBDC1, PBXIP1, PC, PCBP1, PCBP2, PCK2, PCMT1, PCNA, PCNP, PCYOX1, PCYT2, PDAP1, PDCD10, PDCD5, PDCD6, PDCL3, PDE12, PDHB, PDHX, PDIA3, PDIA5, PDIA6, PDK3, PDLIM4, PDLIM7, PDPR, PDS5A, PDXDC1, PEA15, PEF1, PELP1, PEPD, PES1, PEX14, PFAS, PFDN1, PFDN2, PFDN4, PFDN5, PFKL, PFKM, PFKP, PFN1, PGAM5, PGD, PGLS, PGM1, PGM2, PGM3, PGP, PGRMC1, PGRMC2, PHB2, PHC2, PHF3, PHF5A, PHF6, PHYHD1, PI4K2A, PICALM, PIGK, PIGS, PIGT, PIN1, PIN4, PIP4K2A, PIP4P1, PIP4P2, PITHD1, PITPNB, PITRM1, PKN1, PLAA, PLAT, PLAU, PLAUR, PLBD2, PLD3, PLEC, PLEKHA5, PLEKHB2, PLIN3, PLOD1, PLOD2, PLOD3, PLP2, PLPBP, PLRG1, PLS3, PLXNA1, PMM2, PMPCA, PMVK, PNN, PNPLA6, PNPT1, PODXL, POFUT1, POFUT2, POGLUT3, POLDIP2, POLR1C, POLR2A, POLR2B, POLR2C, POLR2E, POLR2G, POLR2H, POLR2I, POLR2L, PPA2, PPCS, PPIC, PPID, PPIE, PPIF, PPIG, PPIH, PPIL1, PPIL3, PPM1A, PPM1F, PPM1G, PPME1, PPOX, PPP1CA, PPP1CC, PPP1R12A, PPP1R13L, PPP1R14B, PPP1R7, PPP2CA, PPP2R1A, PPP2R2A, PPP2R5D, PPP4C, PPP4R1, PPP5C, PPP6C, PPT1, PQBP1, PRAF2, PRDX1, PRDX3, PREB, PREP, PRKAA1, PRKAR2A, PRKCA, PRKCSH, PRKDC, PRKRA, PRMT5, PRNP, PROS1, PRP4K, PRPF19, PRPF3, PRPF31, PRPF4, PRPF40A, PRPF6, PRPF8, PRPS1, PRPS2, PRPSAP1, PRRC1, PRRC2A, PRRC2C, PRXL2A, PSAP, PSAT1, PSIP1, PSMA2, PSMA3, PSMA4, PSMA5, PSMA6, PSMA7, PSMB1, PSMB2, PSMB3, PSMB4, PSMB5, PSMB6, PSMB7, PSMC1, PSMC2, PSMC3, PSMC4, PSMC5, PSMD1, PSMD10, PSMD11, PSMD12, PSMD13, PSMD14, PSMD3, PSMD4, PSMD5, PSMD6, PSMD7, PSMD9, PSME1, PSME2, PSME4, PSMG1, PSPC1, PSPH, PTBP1, PTCD3, PTDSS1, PTDSS2, PTGES2, PTGES3, PTPN1, PTPN11, PTPN23, PTPRJ, PTRH2, PTRHD1, PTTG1IP, PUF60, PUM3, PURA, PVR, PWP2, PXN, PYCR3, PYGB, PYGL, QDPR, QPCTL, QSOX2, RAB10, RAB14, RAB18, RAB1A, RAB1B, RAB21, RAB22A, RAB27A, RAB32, RAB34, RAB35, RAB3GAP1, RAB3GAP2, RAB4A, RAB5A, RAB5B, RAB5C, RAB6A, RAB7A, RAB9A, RAC2, RACGAP1, RACK1, RAD21, RAD23A, RAD23B, RAD50, RAE1, RAI14, RALA, RALY, RAN, RANBP1, RANBP2, RANBP3, RANGAP1, RAP1B, RAP1GDS1, RAPH1, RARS1, RASA1, RAVER1, RBBP4, RBBP7, RBM12B, RBM14, RBM17, RBM25, RBM3, RBMX, RBX1, RCC1, RCC1L, RCC2, RCN2, RDH11, RDH14, RDX, RECQL, REEP5, RELA, RER1, RETREG3, RETSAT, REXO2, RFC2, RFC3, RFC4, RFC5, RFTN1, RGS10, RHEB, RHOT2, RIC8A, RIDA, RIMOC1, RING1, RIPK1, RMDN1, RNF149, RNF167, RNF213, RNF40, RNH1, RNPEP, RNPS1, RO60, ROCK2, RP2, RPA1, RPA2, RPA3, RPL10, RPL10A, RPL11, RPL13, RPL14, RPL15, RPL18, RPL18A, RPL19, RPL21, RPL22, RPL23, RPL23A, RPL27, RPL28, RPL30, RPL31, RPL32, RPL35, RPL35A, RPL36, RPL37A, RPL38, RPL4, RPL5, RPL6, RPL8, RPL9, RPLP1, RPLP2, RPN1, RPN2, RPP30, RPRD1B, RPS11, RPS12, RPS13, RPS14, RPS15, RPS15A, RPS16, RPS17, RPS18, RPS19, RPS20, RPS21, RPS23, RPS24, RPS25, RPS28, RPS29, RPS3, RPS3A, RPS4X, RPS5, RPS6, RPS6KA1, RPS6KA3, RPS7, RPS8, RPS9, RRAS, RRAS2, RRBP1, RRM1, RRP12, RRP8, RRP9, RRS1, RSL1D1, RTCA, RTCB, RTF2, RTN3, RTN4, RTRAF, RUFY1, RUVBL1, RUVBL2, S100A10, S100A13, S100A16, S100A2, S100A3, S100A4, S100A6, SACM1L, SAE1, SAFB, SAMHD1, SAMM50, SAP18, SARS2, SART1, SART3, SBDS, SCAMP1, SCAMP2, SCAMP3, SCAMP4, SCARB1, SCARB2, SCCPDH, SCFD1, SCO1, SCP2, SCRIB, SCRN1, SCYL1, SDCBP, SDF2, SDF4, SDHA, SDHB, SDHC, SEC13, SEC22B, SEC23A, SEC23B, SEC23IP, SEC24A, SEC24B, SEC24C, SEC24D, SEC61A1, SEC61G, SEC63, SEH1L, SEL1L, SEPHS1, SERINC1, SERINC3, SERPINB6, SERPINB9, SERPINE1, SF1, SF3A1, SF3A2, SF3A3, SF3B1, SF3B3, SF3B4, SF3B5, SF3B6, SFN, SFPQ, SFXN1, SFXN3, SGPL1, SGTA, SH3GL1, SH3GLB1, SH3GLB2, SH3KBP1, SIL1, SKP1, SLC16A3, SLC17A5, SLC1A5, SLC20A1, SLC25A1, SLC25A11, SLC25A12, SLC25A13, SLC25A22, SLC25A24, SLC25A3, SLC25A4, SLC25A5, SLC25A6, SLC27A4, SLC29A1, SLC2A1, SLC30A1, SLC30A7, SLC35A4, SLC35B2, SLC35E1, SLC37A2, SLC38A2, SLC3A2, SLC44A1, SLC44A2, SLC4A1AP, SLC4A2, SLC4A7, SLC7A1, SLIRP, SLK, SLTM, SMAD2, SMAP1, SMARCA4, SMARCA5, SMARCC2, SMARCE1, SMC3, SMC4, SMCHD1, SMPD4, SMS, SMU1, SNAP23, SNAP29, SND1, SNRNP200, SNRPA, SNRPA1, SNRPB2, SNRPC, SNRPD1, SNRPD2, SNRPD3, SNRPE, SNRPF, SNTB2, SNU13, SNW1, SNX1, SNX12, SNX17, SNX2, SNX27, SNX3, SNX6, SOAT1, SOD2, SON, SORT1, SP100, SPAG9, SPANXB1, SPART, SPCS1, SPCS2, SPCS3, SPINT2, SPPL2A, SPR, SPRY4, SPRYD4, SPTAN1, SPTBN1, SPTLC1, SPTLC2, SRI, SRM, SRP14, SRP54, SRP68, SRPK1, SRPRA, SRPRB, SRRM1, SRRT, SRSF1, SRSF10, SRSF7, SRSF9, SSB, SSBP1, SSR1, SSR3, SSR4, SSRP1, STAM, STARD3NL, STAT1, STAT3, STAU1, STEAP3, STIM1, STK10, STK38, STMN1, STOM, STOML2, STRAP, STT3B, STUB1, STX12, STX6, STX7, STX8, STXBP2, STXBP3, SUCLG1, SUGT1, SUMO1, SUPT16H, SUPT5H, SUPT6H, SUPV3L1, SURF4, SVIL, SWAP70, SYAP1, SYNCRIP, SYNE1, SYNGR2, SYPL1, SYVN1, SZRD1, TACO1, TACSTD2, TAF15, TAGLN2, TALDO1, TAMM41, TAP1, TAPBP, TARS1, TARS2, TAX1BP1, TAX1BP3, TBC1D15, TBC1D2, TBCA, TBCB, TBCD, TBCE, TBK1, TBL1XR1, TBL2, TBL3, TBXAS1, TCEA1, TCERG1, TCIRG1, TCOF1, TCP1, TECR, TES, TEX10, TEX264, TFAM, TFPI2, TFRC, TGFBR1, TGFBR2, THBS1, THEM6, THOC1, THOC2, THOC3, THOC6, THOP1, THRAP3, TIAL1, TIMCC, TIMM13, TIMM22, TIMM50, TIMM8A, TIMM8B, TIMM9, TIMMDC1, TIMP1, TIMP2, TIMP3, TIPRL, TJP2, TLN1, TM9SF1, TM9SF2, TM9SF4, TMCO1, TMED1, TMED10, TMED4, TMED9, TMEM106B, TMEM109, TMEM11, TMEM165, TMEM179B, TMEM192, TMEM263, TMEM59, TMEM63A, TMEM65, TMEM70, TMEM9, TMEM97, TMF1, TMPO, TMSB10, TMSB4X, TMT1A, TMTC3, TMX3, TNFAIP2, TNFRSF10A, TNFRSF10B, TNFRSF10D, TNFRSF21, TNPO1, TNPO3, TOLLIP, TOM1, TOMM20, TOMM34, TOMM40, TOMM5, TOMM70, TOP1, TOP2A, TOP2B, TOR1A, TOR1AIP1, TOR1AIP2, TOR1B, TP53, TP53BP1, TP53RK, TPBG, TPD52L2, TPM1, TPM4, TPP1, TPP2, TPR, TPRG1L, TPT1, TRAM1, TRAP1, TRAPPC3, TRIM25, TRIM28, TRIM33, TRIM56, TRIO, TRIP12, TRIR, TRMT10C, TRMT6, TSC22D1, TSFM, TSG101, TSLIG3B, TSN, TSPAN14, TSPAN3, TSPAN4, TSPAN6, TST, TTC1, TTC19, TTC9C, TTLL12, TTN, TUBA1B, TUBA1C, TUBA4A, TUBB, TUBB3, TUBB6, TUBB8, TUBGCP2, TUFM, TWF1, TWF2, TXLNA, TXN, TXN2, TXNDC12, TXNDC17, TXNDC9, TXNRD1, TYMS, TYSND1, U2AF1, U2AF2, U2SURP, UACA, UAP1, UAP1L1, UBA2, UBAP2L, UBE2C, UBE2E2, UBE2I, UBE2K, UBE2L3, UBE2M, UBE2S, UBE2V1, UBE2Z, UBE3C, UBLCP1, UBQLN1, UBQLN2, UBR4, UBTF, UBXN4, UCHL3, UCHL5, UFC1, UFSP2, UGCG, UGDH, UGGT1, UGP2, UHRF1, UMPS, UNC13D, UNC45A, UNC93B1, UPF1, UPP1, UQCC2, UQCR10, UQCRB, UQCRC1, UQCRC2, UQCRH, UQCRQ, UROD, USP14, USP39, USP5, USP7, USP9X, UTRN, VAC14, VAMP3, VAMP8, VANGL1, VAPA, VAPB, VARS1, VASP, VAT1, VBP1, VDAC1, VDAC2, VDAC3, VIRMA, VKORC1L1, VPS26A, VPS28, VPS37B, VPS45, VPS4B, VTA1, WARS1, WBP11, WBP2, WDFY1, WDR12, WDR18, WDR26, WDR36, WDR43, WDR5, WDR74, WDR75, WDR77, WRNIP1, XPNPEP1, XPO1, XPO5, XPO7, XPOT, XRCC5, XRN2, YARS1, YARS2, YBX1, YIPF3, YKT6, YTHDF2, YWHAG, YWHAH, YWHAQ, YWHAZ, YY1, ZC3H15, ZC3H4, ZC3HAV1, ZC3HAV1L, ZFPL1, ZFR, ZMPSTE24, ZNF326, ZNF428, ZNF622, ZNRD2, ZPR1, ZW10, ZYX

Column: 41598_2019_50048_MOESM2_ESM.xlsx-Table_S4-Unnamed_3
Caption: metabolic activity to 10.6% at 12 h and to 16% at 60 h (Table **S1**)  Table S1, Table S2, Table S3, Table S4, Table S5, Table S6
Genes (1223): AAAS, AARS1, AASS, ABCB7, ABCE1, ABHD10, ABHD11, ABHD12, ABRACL, ACAA1, ACAA2, ACAD9, ACADS, ACADSB, ACADVL, ACAT1, ACAT2, ACO2, ACOT13, ACOT9, ACOX1, ACP2, ACSF2, ACSL3, ACSS3, ACTG1, ACTN1, ACTN4, ACTR3, ADAM10, ADAM8, ADAM9, ADGRF5, ADH5, ADI1, ADK, ADPGK, ADSL, ADSS2, AFDN, AFG3L2, AGL, AGR2, AGRN, AHCY, AHNAK, AHSA1, AIFM1, AIMP1, AIP, AK2, AK3, AK4, ALCAM, ALDH16A1, ALDH18A1, ALDH1B1, ALDH2, ALDH4A1, ALDH6A1, ALDH9A1, ALDOC, ALG2, ALG6, ALG9, ANLN, ANP32A, ANP32E, ANTXR2, ANXA1, ANXA6, AP1G2, AP2A1, AP2A2, AP2M1, AP2S1, AP3S1, APEH, APEX1, API5, APMAP, APOB, APOC3, APOO, APP, ARF6, ARFGAP1, ARHGAP1, ARHGAP5, ARHGDIB, ARHGEF1, ARL1, ARL3, ARL6IP5, ARL8B, ARMCX3, ARPC1B, ARPC2, ARPC3, ARPC5, ARPC5L, ASAH1, ASNS, ASPH, ASPSCR1, ATAD3A, ATL3, ATOX1, ATP13A1, ATP2A2, ATP5F1C, ATP5F1D, ATP5MF-PTCD1, ATP5MG, ATP5PD, ATP5PF, ATP5PO, ATP6AP2, ATP6V0D1, ATP6V1A, ATP6V1E1, ATP6V1G1, ATP6V1H, B4GALT1, BAD, BAG3, BANF1, BASP1, BAX, BCAP31, BCAT2, BCKDHB, BDH1, BID, BIN1, BKGD, BLVRA, BPHL, BTF3, BYSL, C19orf33, C1GALT1C1, C1QBP, C5orf15, CAB39, CACYBP, CALB2, CALCOCO2, CALD1, CALU, CAND1, CANX, CAP1, CAPN1, CAPN2, CAPRIN1, CAPZA2, CAPZB, CARHSP1, CARS1, CASP7, CAST, CAT, CAV1, CBR1, CCDC47, CCDC50, CD2AP, CD47, CD55, CD99L2, CDC37, CDC50A, CDIPT, CDK2, CDK4, CDS2, CDV3, CELF1, CEP170, CERS2, CFL2, CHCHD3, CHID1, CHORDC1, CIAPIN1, CIRBP, CISD2, CKAP4, CKAP5, CKS1B, CLCN7, CLGN, CLIC1, CLIC4, CLINT1, CLN3, CLPB, CLPP, CLPTM1L, CLTA, CLTB, CMAS, CMC1, CMTR1, CNDP2, CNN2, CNN3, CNOT1, CNPY2, CNPY4, COASY, COL6A1, COLGALT1, COMT, COPG2, COPS4, COPS7A, COPZ1, CORO1C, COTL1, COX17, COX4I1, COX5A, COX5B, COX6B1, COX6C, CPD, CPOX, CPPED1, CPSF6, CPT1A, CPT2, CRAT, CRELD2, CRK, CRTAP, CRYZ, CS, CSE1L, CSRP1, CST3, CST4, CSTB, CTCF, CTH, CTNNA1, CTNNB1, CTNNBL1, CTSS, CUL4A, CUL4B, CUTA, CYB5R1, CYB5R3, CYC1, CYCS, CYP1B1, CYP51A1, CZIB, DAD1, DAP3, DARS2, DAZAP1, DBI, DBN1, DBNL, DBT, DCTD, DDAH1, DDOST, DDX18, DDX46, DDX56, DDX6, DEGS1, DENR, DHCR7, DHPS, DIABLO, DIAPH1, DLAT, DLD, DLG1, DLST, DNAJA3, DNAJB1, DNAJB11, DNAJC10, DNAJC11, DNAJC13, DNAJC3, DNAJC7, DNASE2, DNM1L, DNPH1, DPM1, DPP7, DPP9, DRAP1, DUT, DYNC1I2, DYNC1LI2, DYNLT3, EBP, ECH1, ECHDC1, ECHS1, EDF1, EDIL3, EEF1D, EEF1G, EEF2, EFHD2, EHD4, EIF2A, EIF2S2, EIF3D, EIF3E, EIF3F, EIF3G, EIF3L, EIF3M, EIF4A1, EIF4B, EIF4E, EIF5, EIF5B, EIF6, ELAVL1, ELOC, ELOVL1, ELOVL5, EMC2, EML2, ENO1, ENO2, ENPP1, ENSA, EPB41L2, EPHX1, EPRS1, EPS15L1, ERAP1, ERLIN2, ERO1A, ERP44, ESD, ETF1, ETFA, ETFB, ETFDH, EWSR1, EXOC4, F3, FABP5, FADD, FADS2, FAF2, FAH, FAM120A, FAM3C, FAM50A, FARSB, FASTKD4, FAT1, FBL, FDPS, FDX2, FEN1, FH, FKBP1A, FKBP2, FKBP3, FKBP4, FKBP9, FLII, FLNC, FLOT1, FMNL1, FNDC3B, FSCN1, FTH1, FUCA1, FUT8, FXN, G3BP2, GALNT2, GALNT3, GALNT7, GART, GATC, GATD3, GBA1, GBE1, GBF1, GBP2, GCLM, GCSH, GDI1, GDI2, GFM1, GFUS, GGH, GLG1, GLOD4, GLRX, GLRX3, GLRX5, GLS, GMDS, GMFB, GMPPA, GMPS, GNA13, GNE, GNG12, GNPDA1, GOT2, GPAA1, GPD2, GPS1, GPX1, GRN, GRPEL1, GRSF1, GSTP1, GTF2F2, GTPBP4, H1-0, H1-2, H3C1, H6PD, HACD3, HACL2, HADH, HADHA, HADHB, HCFC1, HDAC2, HDGF, HDHD5, HDLBP, HERC4, HEXA, HEXB, HEXIM1, HIBADH, HIBCH, HINT1, HINT2, HK1, HLA-C, HLA-DPA1, HM13, HMBS, HMGA2, HMGB1, HMGB2, HMGB3, HMGCL, HMGCS1, HNRNPA3, HNRNPAB, HPRT1, HSD17B10, HSD17B11, HSD17B12, HSD17B4, HSDL2, HSP90AB1, HSPA4L, HSPBP1, HSPD1, HSPH1, HTATSF1, HUWE1, HYOU1, IARS2, IDH2, IDH3A, IDH3B, IDI1, IFIT1, IFNGR1, IGF2R, IGFBP4, IGFBP7, IKBKG, ILF2, ILF3, IMMT, IMPA1, INF2, INTS3, IPO4, IPO7, IPO9, IQGAP2, IQGAP3, ISG15, ITM2B, ITPR3, IVD, JPT1, KARS1, KCTD12, KGD4, KHDRBS1, KIAA1217, KLC2, KPNA2, KRAS, KRT1, KRT9, KTN1, L1CAM, LACTB, LACTB2, LAMA5, LAMB1, LAMB3, LAMC1, LAMP1, LAMP2, LAMTOR1, LAMTOR2, LAMTOR3, LAMTOR5, LARP4, LARS1, LARS2, LDHB, LETM1, LGALS1, LGALS3BP, LIMA1, LIMS1, LIPA, LMAN1, LMAN2, LMF2, LMNB2, LMO7, LNPEP, LONP1, LOXL2, LPP, LRBA, LRP10, LRPAP1, LRPPRC, LRRC47, LRRFIP1, LSM2, LSM3, LSM5, LSM8, LSS, LTA4H, LTBR, LUC7L2, LYPLA2, LZTFL1, M6PR, MACROD1, MACROH2A1, MAFF, MAGED2, MAGT1, MAN2A1, MANF, MAP4, MAPK1, MAPK14, MAPRE1, MARCKS, MARCKSL1, MAT2A, MAT2B, MBNL1, MBOAT7, MBP, MCAM, MCCC2, MCFD2, MCM2, MCTS1, MCU, MDH2, ME1, ME2, MESD, METAP2, MFAP1, MFGE8, MGST3, MIA3, MIF, MINPP1, MIX23, MLEC, MMAB, MMP14, MMS19, MMUT, MOSPD2, MPI, MPST, MRE11, MRPL1, MRPL11, MRPL13, MRPL14, MRPL15, MRPL17, MRPL19, MRPL21, MRPL28, MRPL37, MRPL38, MRPL39, MRPL4, MRPL41, MRPL43, MRPL44, MRPL45, MRPL46, MRPL48, MRPL49, MRPL50, MRPL53, MRPS10, MRPS14, MRPS18A, MRPS2, MRPS22, MRPS23, MRPS26, MRPS27, MRPS31, MRPS34, MRPS5, MRPS7, MSMO1, MTCH2, MTX1, MTX2, MXRA7, MYCBP, MYDGF, MYL6, MYL9, NAA50, NARS1, NASP, NBR1, NCAPD2, NCAPG, NCAPH, NCEH1, NCLN, NCSTN, NDRG3, NDUFA10, NDUFA12, NDUFA2, NDUFA5, NDUFA8, NDUFA9, NDUFAB1, NDUFB10, NDUFB3, NDUFB4, NDUFB6, NDUFS1, NDUFS2, NDUFS6, NDUFS7, NDUFS8, NDUFV1, NDUFV2, NEDD8, NEK9, NENF, NEU1, NFS1, NFU1, NHERF2, NIPSNAP1, NIPSNAP2, NIPSNAP3A, NMT1, NNT, NOL6, NOS3, NPC1, NPEPPS, NPLOC4, NQO2, NRBP1, NSDHL, NSFL1C, NT5DC3, NUCB1, NUCLEOLIN, NUDCD2, NUDT19, NUDT5, NUP107, NUP133, NUP160, NUP35, NUP37, NUP43, NUP54, NUP58, NUP85, NUP88, NUP93, NUP98, NUTF2, NXN, OAT, OCIAD1, OGDH, OGFR, OPA1, OSGEP, OSTF1, OXSM, OXSR1, P3H1, P4HA1, P4HB, PA2G4, PABPC4, PABPN1, PAICS, PAIP1, PAK2, PALLD, PAPSS1, PAPSS2, PARP1, PBDC1, PBXIP1, PC, PCBP2, PCK2, PCNA, PCNP, PCYOX1, PCYT2, PDAP1, PDCD5, PDCD6, PDHB, PDHX, PDIA5, PDIA6, PDK3, PDLIM4, PDLIM7, PDXDC1, PEA15, PEF1, PEPD, PEX14, PFAS, PFDN1, PFDN2, PFDN4, PFN1, PGAM5, PGD, PGLS, PGM1, PGM2, PGP, PGRMC1, PGRMC2, PHB2, PHC2, PHF3, PHF6, PI4K2A, PIGS, PIN1, PIN4, PIP4P1, PITHD1, PITPNB, PITRM1, PLAT, PLD3, PLEC, PLEKHB2, PLIN3, PLOD1, PLOD2, PLOD3, PLS3, PMPCA, PMVK, PNN, PNPT1, POFUT1, POGLUT3, POLDIP2, POLR2A, POLR2G, POLR2I, PPA2, PPIF, PPM1G, PPME1, PPOX, PPP1CA, PPP1CC, PPP2CA, PPP2R1A, PPP4R1, PPP5C, PPT1, PRDX3, PREB, PREP, PRKCA, PRKCSH, PRMT5, PROS1, PRP4K, PRPS2, PRRC2A, PRRC2C, PRXL2A, PSAT1, PSMA2, PSMA3, PSMA4, PSMA6, PSMA7, PSMB1, PSMB2, PSMB3, PSMB4, PSMB5, PSMB6, PSMB7, PSMC1, PSMD11, PSMD12, PSMD3, PSMD4, PSMD5, PSMD7, PSME1, PSME2, PSPH, PTBP1, PTCD3, PTDSS1, PTGES2, PTGES3, PTPN11, PTPN23, PTTG1IP, PURA, PXN, PYCR3, PYGB, PYGL, QPCTL, QSOX2, RAB10, RAB34, RACK1, RAD23A, RAD23B, RAE1, RAN, RANBP1, RANBP3, RAP1GDS1, RASA1, RBM12B, RBM14, RBM17, RBM3, RBMX, RCC1, RCC1L, RCC2, RCN2, RDH11, RDX, RECQL, RER1, RFC4, RGS10, RHOT2, RIC8A, RIDA, RIPK1, RMDN1, RNF149, RNF167, RNF213, RNH1, RNPEP, RNPS1, RO60, ROCK2, RPA1, RPA3, RPL13, RPL14, RPL18, RPL18A, RPL27, RPL28, RPL31, RPL35, RPL35A, RPL36, RPL37A, RPL4, RPL5, RPL6, RPL8, RPLP1, RPLP2, RPN1, RPN2, RPRD1B, RPS11, RPS12, RPS16, RPS17, RPS18, RPS19, RPS20, RPS21, RPS23, RPS25, RPS28, RPS29, RPS3, RPS5, RPS6KA1, RPS6KA3, RPS7, RPS8, RPS9, RRAS, RRAS2, RRBP1, RSL1D1, RTCA, RTF2, RTN3, RTN4, S100A13, S100A6, SAE1, SAMHD1, SAMM50, SARS2, SART1, SBDS, SCAMP1, SCAMP4, SCARB2, SCCPDH, SCFD1, SCO1, SCP2, SCRIB, SCRN1, SDCBP, SDF2, SDHA, SDHB, SDHC, SEC13, SEC22B, SEC61A1, SEC63, SEL1L, SERINC1, SERINC3, SERPINE1, SF1, SF3A2, SF3B3, SF3B5, SFN, SFPQ, SFXN1, SFXN3, SGTA, SH3GL1, SH3GLB1, SH3KBP1, SIL1, SKP1, SLC16A3, SLC1A5, SLC25A1, SLC25A11, SLC25A12, SLC25A13, SLC25A22, SLC25A24, SLC25A3, SLC25A4, SLC25A5, SLC25A6, SLC27A4, SLC30A7, SLC35A4, SLC35B2, SLC35E1, SLC37A2, SLC38A2, SLIRP, SLK, SMAP1, SMC4, SND1, SNRPB2, SNRPD2, SNX17, SNX6, SOAT1, SOD2, SORT1, SP100, SPAG9, SPANXB1, SPART, SPCS3, SPPL2A, SPRYD4, SPTAN1, SPTBN1, SPTLC2, SRM, SRP14, SRP54, SRP68, SRPRB, SRSF10, SSB, SSBP1, SSR1, SSR3, SSR4, STAU1, STIM1, STK10, STMN1, STOML2, STRAP, STT3B, SUCLG1, SUGT1, SUPT5H, SVIL, SWAP70, SYAP1, SYNCRIP, SYPL1, SYVN1, SZRD1, TACO1, TAF15, TAGLN2, TALDO1, TAP1, TAPBP, TARS1, TARS2, TAX1BP1, TBC1D15, TBC1D2, TBCA, TBCB, TBCD, TCIRG1, TECR, TES, TFAM, TFPI2, TFRC, THOP1, TIMCC, TIMM8A, TIMM8B, TIMM9, TIMMDC1, TIMP1, TIMP3, TIPRL, TLN1, TM9SF2, TM9SF4, TMCO1, TMED10, TMED4, TMEM106B, TMEM179B, TMEM263, TMEM59, TMEM70, TMEM97, TMSB10, TMSB4X, TMX3, TNFAIP2, TNFRSF10B, TOMM20, TOMM34, TOMM40, TOR1A, TOR1AIP1, TP53BP1, TP53RK, TPD52L2, TPM4, TPP1, TPT1, TRAP1, TRAPPC3, TRIM25, TRIO, TRIR, TRMT10C, TRMT6, TSC22D1, TSN, TST, TTC1, TTC19, TTLL12, TTN, TUBA1B, TUBA1C, TUBB, TUBB3, TUBB8, TWF1, TWF2, TXLNA, TXN, TXN2, TXNDC12, TXNDC17, TXNRD1, UACA, UAP1L1, UBA2, UBAP2L, UBE2C, UBE2E2, UBE2I, UBE2M, UBE2S, UBE2V1, UBE2Z, UBE3C, UBLCP1, UBQLN1, UBR4, UCHL3, UFSP2, UGCG, UGGT1, UGP2, UNC45A, UNC93B1, UPF1, UQCC2, UQCR10, UQCRB, UQCRC1, UQCRC2, UQCRH, UQCRQ, UROD, USP14, USP5, VANGL1, VARS1, VASP, VBP1, VDAC1, VDAC2, VDAC3, VKORC1L1, WARS1, WBP11, WDR12, WDR18, WDR74, XPNPEP1, XPO1, XPOT, XRCC5, XRN2, YBX1, YWHAG, YWHAH, YWHAQ, YWHAZ, YY1, ZFPL1, ZMPSTE24, ZNF428, ZNF622, ZPR1, ZYX

Column: 41598_2019_50048_MOESM2_ESM.xlsx-Table_S5-Unnamed_3
Caption: metabolic activity to 10.6% at 12 h and to 16% at 60 h (Table **S1**)  Table S1, Table S2, Table S3, Table S4, Table S5, Table S6
Genes (29): ACSS3, CYCS, DNAJC3, FBL, FTH1, FUCA1, G3BP2, GATC, H1-0, HLA-C, HMGB2, MBP, MCFD2, MRPS18A, MYL6, MYL9, NUP58, PELO, RDX, RFC4, RNF167, RPS9, SEC22B, SERPINE1, SLC1A5, TAF15, TOMM34, TPM4, TRAPPC3

Column: 41598_2019_50048_MOESM2_ESM.xlsx-Table_S6-Unnamed_3
Caption: metabolic activity to 10.6% at 12 h and to 16% at 60 h (Table **S1**)  Table S1, Table S2, Table S3, Table S4, Table S5, Table S6
Genes (15): ACSS2, ADH5, AKR1A1, ALDOA, ENO1, ENO2, GAPDH, LDHA, LDHB, PGAM1, PGK1, PGM1, PGM2, PKM, TPI1
